Gene lists read by software from the paper's tables and supplementary files (Rummagene). Names were converted to human gene symbols, whatever the organism studied; row order is not kept.

Genes (13): DYRK1B, GRK2, GRK3, IKBKE, MAPK8, MAPKAPK3, MARK2, MINK1, NEK7, PRKX, STK16, TBK1, TSSK1B
Column: 41598_2018_Article_30172.nxml--Kinase
Caption: of our previous findings that TG-2 status was associated with phosphorylation of paxillin at Ser**1**  Serine/Threonine KinasesActivity raw valuesJNK1PKAMARK2DYRK1BNEK7PRKXGRK2MAPKAPK3TSSK1GRK3CDK5/P25NCKCK1-gamma2CDK2/CycACK1-deltaIKK-epsilonTBK1TSF1CK1-epsilonCDK7CycHMINK1

Paper: PMC6098073
